Paper: PMC5515344
Gene lists read by software from the paper's tables and supplementary files (Rummagene). Names were converted to human gene symbols, whatever the organism studied; row order is not kept.

Column: npjbcancer201628.nxml--Symbol
Caption: products of 52 genes implicated in breast cancer metastasis to bone, lung, or brain (**Table 1**)  Genes encoding T-cell palmitoylated proteins that have also been implicated in tissue-specific breast cancer metastasisATP2B4CD99GSTP1IL32LSSCXCR4FYNMCAMPTK7SCAMP4ATP11ADAAM1STOMADAM17ANXA6ARF1ARF3CANXCAPN5CBX3DAD1EEF2EIF3MGDI2HNRNPA1HNRNPKHPHSP90AB1ILF2KARSNONONPM1PSMA6PSMC1PSMC2PSMC3PSMC4PSMC5PSMC6PSMD1PSMD13PSMD2PSMF1REEP5RPL10ARPL27RPL6RPL9RPS5RPS6SLC25A3SNRNP200
Genes (52): ADAM17 ANXA6 ARF1 ARF3 ATP11A ATP2B4 CANX CAPN5 CBX3 CD99 CXCR4 DAAM1 DAD1 EEF2 EIF3M FYN GDI2 GSTP1 HNRNPA1 HNRNPK HP HSP90AB1 IL32 ILF2 KARS1 LSS MCAM NONO NPM1 PSMA6 PSMC1 PSMC2 PSMC3 PSMC4 PSMC5 PSMC6 PSMD1 PSMD13 PSMD2 PSMF1 PTK7 REEP5 RPL10A RPL27 RPL6 RPL9 RPS5 RPS6 SCAMP4 SLC25A3 SNRNP200 STOM
